Gene lists read by software from the paper's tables and supplementary files (Rummagene). Names were converted to human gene symbols, whatever the organism studied; row order is not kept.

Genes (5): BGLAP, DMP1, DSPP, GAPDH, RUNX2
Column: mmc1.docx-0-Target_Gene

Paper: PMC11764292
